Source: Rummagene, which extracts columns of genes from supplementary tables. Genes are given as human symbols even where the study used another organism, and not in the table's order.

Genes (16): CYP3A4 HDAC2 FCER2 CRHR1 GLCCI1 RNASE2 DUSP1 IPO13 NR3C1 HDAC1 ORMDL3 CYP3A5 FBXL7 FKBP4 TBX21 STIP1
Column: falgy-04-1165311.nxml--Gene
Caption: The importance of genetic variation in each of the genes in **Table 2**  Genes that determine the genetic susceptibility and treatment corticosteroid response profiles in asthmaABCB1 (MDR1)rs1045642CRHR1CYP3A4CYP3A5DUSP1FBXL7FCER2FKBP4GLCCI1HDAC1HDAC2IPO13miRNANR3C1ORMDL3STIP1TBX21RNASE2APOBEC3B and APOBEC3C

Paper: PMC10203899
